Source: Rummagene, which extracts columns of genes from supplementary tables. Genes are given as human symbols even where the study used another organism, and not in the table's order.

Genes (7): ANPEP, CD24, CD44, CD47, PROM1, SALL4, THY1
Column: cells-09-01331.nxml--LCSCs

Paper: PMC7349579
